Paper: PMC13768129
Gene lists read by software from the paper's tables and supplementary files (Rummagene). Names were converted to human gene symbols, whatever the organism studied; row order is not kept.

Column: AOGS-9999-0-s005.xlsx-Table_S1-Gene
Genes (44): ABAT ACTA1 BRAF CDH2 CEP55 CHD7 COL1A1 COL1A2 COL4A1 COL5A1 CYP7B1 DHCR7 DMD EFTUD2 FBXO11 FGFR3 FLCN FLVCR2 FRAS1 GLE1 IKBKG KCNQ1 KMT2D L1CAM NFIB NIPBL NODAL OFD1 PDHA1 POMGNT1 PTPN11 RASA1 RIT1 RPGRIP1L SAMD9 SCN5A SLC9A3 SMARCC1 SMC3 SOX9 SPECC1L STAG2 TUBA1A ZFPM2

Column: AOGS-9999-0-s002.docx-0-Gene
Genes (34): ABAT ACTA1 BRAF CDH2 CEP55 CHD7 COL1A1 COL1A2 COL4A1 COL5A1 DHCR7 DNAH5 EFTUD2 FBXO11 FGFR3 FRAS1 GLE1 KMT2D L1CAM NIPBL OFD1 PDHA1 POMGNT1 PTPN11 RIT1 RPGRIP1L SAMD9 SMARCC1 SMC3 SOX9 SPECC1L STAC3 STAG2 TUBA1A

Column: AOGS-9999-0-s003.docx-0-Gene
Genes (9): ATP7B CYP7B1 DMD EYS FLCN KCNQ1 NFIB RASA1 SCN5A
